Paper: PMC8640099
Source: Rummagene, which extracts columns of genes from supplementary tables. Genes are given as human symbols even where the study used another organism, and not in the table's order.

Column: Table3.XLSX-Glioma_scRNAseq_TuBA_Results-Gene_ID
Caption: Click here for additional data file
Genes (854): A4GALT, ABCA13, ABCA2, ABTB1, ADARB2, ADGRF5, ADGRG3, ADGRL4, ADH7, AFAP1L1, AGBL2, AGR2, AIF1L, AIM2, AK1, AKAP12, AKR1B10, AKR1C1, AKR1C2, AKR1C3, ALDH3A1, ALDOA, ALDOC, ANKRD45, ANKRD66, ANKUB1, ANLN, ANXA1, APLP1, APOBEC3A, APOC1, APOE, APOLD1, AQP1, AQP3, AQP4, AQP9, ARHGAP11A, ARL14EP, ARL6IP1, ASF1B, ASPM, ATAD2, ATG9B, ATP1A2, ATP5F1D, AURKA, AURKB, B2M, B4GALNT1, B9D1, BAG3, BAIAP2L1, BAIAP3, BBOF1, BEST4, BIK, BIRC5, BLK, BNIP3, BTG2, BUB1, BUB1B, C10orf105, C11orf97, C14orf180, C1QA, C1QB, C1QC, C1R, C1S, C1orf141, C6orf118, C6orf15, C7orf57, C8orf34, CALB1, CALB2, CALML4, CAPS, CAPSL, CARNS1, CATSPERD, CBR1, CCDC146, CCDC167, CCDC170, CCDC181, CCDC39, CCDC40, CCDC74A, CCDC74B, CCDC81, CCL5, CCL7, CCNA2, CCNB1, CCNB2, CCT6A, CD14, CD163, CD2, CD247, CD27, CD300E, CD38, CD3D, CD3E, CD3G, CD5, CD52, CD6, CD7, CD74, CD79A, CD8A, CD8B, CD93, CD96, CDA, CDC20, CDC25C, CDCA2, CDCA3, CDCA8, CDH1, CDHR4, CDK1, CDK18, CDK4, CDKN3, CENPA, CENPE, CENPF, CEP126, CEP55, CES1, CETN2, CFAP100, CFAP107, CFAP126, CFAP144, CFAP161, CFAP206, CFAP221, CFAP251, CFAP263, CFAP276, CFAP298, CFAP299, CFAP300, CFAP43, CFAP52, CFAP53, CFAP54, CFAP57, CFAP58, CFAP70, CFAP73, CFAP77, CFAP90, CFAP91, CFAP95, CFAP96, CFB, CHCHD2, CHI3L1, CHRNA1, CIBAR2, CIMAP1B, CIMAP3, CIMIP1, CKAP2, CKAP2L, CKAP5, CKS1B, CKS2, CLCA2, CLDN1, CLDN11, CLDN18, CLDN4, CLDN7, CLDND1, CLEC3B, CLEC4E, CLEC5A, CLIC3, CLSPN, CLXN, CMTM5, CNDP1, CNP, CNTN1, COL21A1, COL3A1, COX6B1, COXFA4L3, CPE, CPLX3, CPNE4, CPNE8, CRABP1, CRYAB, CRYM, CSF3R, CSRP1, CST3, CST7, CSTA, CSTF3, CTLA4, CTSB, CTSD, CTSL, CTSW, CX3CR1, CXCL1, CXCL17, CXCL3, CXCL5, CXCL6, CXCL8, CXCR1, CXCR2, CXCR3, CXCR6, CYP4F12, DBF4, DCDC2, DCLK1, DEFB1, DEPDC1, DEPDC1B, DERL3, DLGAP5, DLL3, DMKN, DNAAF1, DNAAF11, DNAAF19, DNAH12, DNAH5, DNAH6, DNAH7, DNAI1, DNAI2, DNAI3, DNAI4, DNAI7, DNAJB1, DNAJB13, DNAJC24, DNALI1, DOC2A, DPYSL5, DRC1, DRC10, DRC12, DRC2, DRC3, DRC7, DRC9, DSC3, DSG2, DSG3, DSP, DSTYK, DTHD1, DTL, DUSP1, DYDC2, DYNLRB2, DYNLT1, DYNLT2B, DYNLT4, DYNLT5, E2F8, ECT2, EDIL3, EFCAB10, EFCAB12, EFEMP1, EFHC1, EFHC2, EFHD1, EGFR, EGR2, EGR3, EIF3K, EIF3M, ELF3, ELOVL1, ELOVL2, ELP4, ENO1, ENPP2, EPCAM, EPPK1, ERMN, ESAM, ESCO2, ETNK2, EVI2A, F13A1, FAM111B, FAM216B, FAM229B, FAM81B, FAT2, FBL, FBN2, FBXO15, FCER1G, FCGBP, FCGR3A, FCGR3B, FCN1, FEZ1, FFAR2, FGFR2, FHAD1, FKBP11, FKBP5, FMO3, FOLR1, FOS, FOXJ1, FOXM1, FOXQ1, FRMPD2, FTH1, FTL, FUT1, FXYD3, FXYD5, FXYD7, G0S2, GABRA4, GABRG1, GAP43, GAPDH, GAS2L3, GFAP, GJA1, GJB1, GJB2, GJB6, GJC2, GKN1, GKN2, GLO1, GMPR, GNAS, GNG3, GNLY, GOLT1A, GPD1, GPIHBP1, GPNMB, GPR87, GPRC5B, GPX2, GRHL1, GRIA2, GSN, GSTA1, GTSE1, GZMA, GZMB, GZMH, GZMK, H1-5, H2AC17, H2AC20, H2AZ1, H3-3B, H3-5, H4C11, H4C12, H4C3, HAMP, HBA1, HBA2, HBB, HBE1, HBG1, HBG2, HBZ, HILPDA, HJURP, HLA-B, HLA-DMA, HLA-DPA1, HLA-DPB1, HLA-DQA1, HLA-DQB1, HLA-DRA, HLA-DRB1, HLA-DRB5, HMGB2, HMGB3, HMGN2, HMMR, HOATZ, HSBP1, HSP90AA1, HSP90AB1, HSPA1A, HSPA1B, HSPA2, HSPA6, HSPH1, HYDIN, ID3, IDO1, IFI30, IFI44L, IFI6, IFIT1, IFIT2, IFIT3, IFITM1, IFITM2, IFNG, IFT22, IFT46, IFT56, IFT57, IGFBP7, IGFBPL1, IGLL5, IKZF3, IL1R2, IL2RB, IL2RG, IL32, IL7R, IMMP1L, IQANK1, IRF4, IRF6, ISG15, ITK, ITM2C, JAML, JCHAIN, JPT1, JUP, KIF14, KIF18A, KIF20A, KIF23, KIF2C, KIF4A, KIF4B, KIF9, KLF2, KLF5, KLF6, KLHDC9, KLHL31, KLK10, KLK11, KLK6, KLK8, KLRD1, KNL1, KNSTRN, KPNA2, KRT15, KRT16, KRT17, KRT18, KRT19, KRT4, KRT5, KRT6A, KRT6B, KRT8, KRTCAP3, LAG3, LAMC2, LAMP3, LANCL2, LAT, LCA5L, LCK, LCN2, LDHA, LGALS3, LGALS7, LGALS7B, LIFR, LOC102725191, LRP2BP, LRRC10B, LRRC23, LRRC46, LRRC71, LRRC9, LRRIQ1, LRTOMT, LSM5, LUM, LYPD3, LYZ, MAD2L1, MAG, MAL, MAP2, MAP3K13, MAP3K19, MARCO, MBP, MCEMP1, MCM4, MDH1B, MDM4, MFAP2, MGLL, MGST1, MKI67, MLF1, MLLT11, MME, MMP25, MMP9, MNS1, MOBP, MOG, MORN2, MORN3, MORN5, MPZL2, MRPS17, MS4A6A, MT1X, MT2A, MT3, MTCH1, MUC5AC, MUCL3, MX1, MX2, MXD3, MXRA5, MYBPC1, MYBPHL, MYL7, MYLK, MYLK3, MYRF, MZB1, NAXE, NDC80, NDUFS7, NECTIN4, NEK11, NEK2, NELL1, NGB, NHLH1, NHLH2, NIPSNAP2, NKG7, NKX6-2, NME5, NMU, NNAT, NOS2, NPHP1, NPTX2, NPY1R, NPY5R, NR4A2, NRN1, NUDC, NUF2, NUSAP1, ODAD1, ODAD4, OIP5, OLIG1, OLIG2, OLR1, OMG, OSCP1, OTOA, P2RY12, PACRG, PALMD, PAMR1, PARPBP, PBK, PCLAF, PCNA, PCSK6, PDGFRA, PDIA2, PDLIM4, PERP, PFN1, PGAM2, PGK1, PI3, PIERCE1, PIERCE2, PIF1, PIGR, PIH1D2, PIMREG, PKP1, PLA2G2A, PLEKHB1, PLK1, PLLP, PLP1, PNCK, POLR2F, POU2AF1, PPIL6, PPP1R14A, PPP1R15B, PPP1R42, PPP4R3A, PRC1, PRDX5, PRF1, PROK2, PRR11, PRR29, PSCA, PSME1, PSME2, PSPH, PTGDS, PTGS2, PTHLH, PTPRCAP, PTTG1, PVRIG, PYHIN1, RACGAP1, RAD51AP1, RAPGEF5, RARRES1, RARRES2, RBBP5, RCN1, RFC4, RHCG, RHOB, RIBC1, RIIAD1, RNASE1, RNASE2, ROBO4, ROGDI, ROPN1L, RPL10, RPL13, RPL13A, RPL15, RPL18, RPL18A, RPL19, RPL21, RPL23A, RPL27A, RPL30, RPL31, RPL32, RPL34, RPL35A, RPL36, RPL37, RPL37A, RPL39, RPL7, RPL8, RPLP1, RPLP2, RPS12, RPS13, RPS14, RPS15, RPS15A, RPS16, RPS18, RPS19, RPS20, RPS21, RPS23, RPS24, RPS25, RPS27, RPS27A, RPS29, RPS3, RPS3A, RPS4X, RPS5, RPS6, RRM2, RSAD2, RSPH1, RSPH4A, RSPH9, RTP1, RUVBL1, S100A11, S100A12, S100A4, S100A8, S100A9, S100B, SAA1, SACK1B, SACK1D, SACK1H, SAMD15, SAXO4, SCD, SCGB1D2, SCN4B, SCNN1A, SDC1, SEC14L1, SELL, SEMA3B, SERPINI1, SEZ6, SFN, SGO1, SGO2, SH2D1A, SH2D2A, SH3BGRL3, SHISA6, SIGLEC1, SIRPG, SIT1, SKAP1, SLAMF7, SLC25A37, SLC31A2, SLC47A2, SLC48A1, SLC5A11, SMC4, SNRPE, SOCS2, SOX13, SOX8, SPA17, SPAG1, SPAG17, SPAG5, SPAG8, SPARCL1, SPATA17, SPATA18, SPATA4, SPC25, SPEF1, SPEF2, SPINK1, SPINT1, SPINT2, SPMIP6, SPOCD1, SSR4, STEAP1, STMN2, SUMF2, SYNE4, SYT1, TAC3, TACC3, TACSTD2, TBC1D10C, TEKT1, TEKT2, TEKT4, TENT5C, TEX26, TF, TFF1, TFF2, TGFBI, THEMIS, TIGIT, TMEM144, TMEM151A, TMEM190, TMEM231, TMEM232, TMEM52B, TMEM81, TNFRSF12A, TNFSF10, TOGARAM2, TOP2A, TP63, TP73, TPBG, TPD52L1, TPI1, TPPP3, TPX2, TRDN, TRIM29, TROAP, TSC22D3, TSNAXIP1, TSPAN1, TSTD1, TTC29, TTK, TUBA1C, TUBA4B, TUBB4B, TXN, TYROBP, UBC, UBD, UBE2C, UBE2T, UBXN10, UBXN11, UGT8, UPK1B, USH1C, VEGFA, VNN2, VOPP1, VWA3A, VWA3B, WDR38, WDR49, WDR93, XAF1, XBP1, ZAP70, ZBBX, ZBED6, ZC2HC1C, ZC3H11A, ZMYND10, ZMYND12, ZNF683, ZNF713, ZWINT
